Paper: PMC13612861
Source: Rummagene, which extracts columns of genes from supplementary tables. Genes are given as human symbols even where the study used another organism, and not in the table's order.

Column: v1.xml-TABLE_1-Target
Genes (7): CD33 CD22 ERBB2 TF TNFRSF8 CD19 TACSTD2
